Paper: PMC12036310
Source: Rummagene, which extracts columns of genes from supplementary tables. Genes are given as human symbols even where the study used another organism, and not in the table's order.

Column: 13098_2025_1700_MOESM2_ESM.xlsx-Sheet1-Unnamed_1
Genes (41): ABCA1 ABCB11 ABCC8 ABCC9 AMY2A CFTR CPE CPT1A DPP4 ESRRA ESRRG ETFDH GAA GANAB GANC GLP1R GPD1 GSTP1 IGF1R IGFBP7 INS INSR KCNJ1 KCNJ11 KCNJ8 LRP2 MGAM PPARA PPARD PPARG PRKAB1 RXRA RXRB RXRG SERPINE1 SI SLC29A1 SLC5A1 SLC5A2 TRPM4 VEGFA

Column: 13098_2025_1700_MOESM4_ESM.xlsx-Sheet1-Unnamed_0
Genes (13): ABCA1 ABCC9 CPT1A GANAB GSTP1 IGF1R IGFBP7 INSR KCNJ11 PPARD PPARG RXRB TRPM4

Column: 13098_2025_1700_MOESM9_ESM.xlsx-Sheet1-Table_S9
Genes (12): ABCA1 CPT1A GANAB GSTP1 IGF1R IGFBP7 INSR KCNJ11 PPARD PPARG RXRB TRPM4

Column: 13098_2025_1700_MOESM10_ESM.xlsx-Sheet1-Unnamed_1
Genes (11): ABCB11 CPT1A ESRRA GLP1R GPD1 INS PPARG RXRB SERPINE1 SLC5A1 SLC5A2

Column: 13098_2025_1700_MOESM11_ESM.xlsx-Sheet1-Table_S11
Genes (11): ABCA1 GANAB GSTP1 IGF1R IGFBP7 INSR KCNJ11 PPARD PPARG RXRB TRPM4

Column: 13098_2025_1700_MOESM12_ESM.xlsx-Sheet1-Table_S12
Genes (17): ABCA1 ABCC8 CFTR CPE CPT1A ESRRG GAA GANAB GSTP1 IGF1R IGFBP7 INSR KCNJ11 PPARD PPARG RXRG TRPM4
